Paper: PMC11997822
Gene lists read by software from the paper's tables and supplementary files (Rummagene). Names were converted to human gene symbols, whatever the organism studied; row order is not kept.

Column: jitc-13-4-s001.pdf-6-Unnamed_0; jitc-13-4-s001.pdf-6-Unnamed_1
Genes (60): IL5 PI16 IL1R2 MPO FXYD2 MDK PMEPA1 CLTCL1 MDP1 TLR2 UPK3BL1 KRT7 MACC1 MAML3 PBX1 LCN10 SLC35F3 AK5 ZNF468 PTGS2 ADGRE1 DERL3 WDFY3 GLT1D1 JPH4 CEACAM19 HSPA6 ZGLP1 ARHGEF40 NID1 PLA2G4A ASGR1 GNAZ RGS16 C7orf25 HSPA1B CTSL GATA2 IL1RN PLAU GHRL RIN1 MRPS23 IL13 CD14 TMEM220 GPR157 ISY1-RAB43 GLB1L2 ANPEP LY75-CD302 PLK2 HSPA1A TBC1D8 POC1B-GALNT4 CRIP2 DGAT2 PHLDA3 SUSD4 LTA

Column: jitc-13-4-s001.pdf-7-ENSG00000138678
Genes (68): H2BC7 CD4 SLAMF8 FGR CD79A CD19 MNDA NT5E NCS1 CLMB LGR6 ANG IL7R EPHA4 B3GALT2 CUZD1 CPED1 SDK2 CAPN3 MCF2L STAG3 ANKRD37 NCAM1 FMO5 OSBPL1A VSIG1 CD302 NDRG2 HEMGN ARL11 CNR2 LYZ IL13RA1 NDUFC2-KCTD14 CST3 ZNF320 ADCY4 ANKRD23 FCRL6 GPR155 SLC9B1 C6orf163 SSTR3 NIBAN3 BTK LARGE2 TBC1D9 HTD2 CCDC180 SPINK2 HHEX DENND5B PYGL LRRK2 DSC1 TSPAN15 LMNA WDFY4 TLE1 GOLGA6L10 MS4A2 BANK1 AMT PRKAR2B MS4A1 CXCR5 ANKDD1A CD24

Column: jitc-13-4-s001.pdf-7-GPAT3
Genes (67): CD4 IL13RA1 CLMB ANKRD37 IL7R HTD2 ANKRD23 CD79A NT5E CUZD1 CD302 LMNA ADCY4 FGR NIBAN3 NCAM1 LGR6 BANK1 CXCR5 PRKAR2B B3GALT2 TLE1 TBC1D9 BTK DSC1 SPINK2 ANG SSTR3 TSPAN15 LARGE2 LYZ ZNF320 GOLGA6L10 CST3 NCS1 FMO5 SLAMF8 ANKDD1A NDRG2 EPHA4 MS4A2 SDK2 HHEX STAG3 DENND5B HEMGN VSIG1 GPR155 SLC9B1 FCRL6 CD24 ARL11 CPED1 PYGL MS4A1 OSBPL1A CNR2 LRRK2 MCF2L C6orf163 WDFY4 CD19 NDUFC2-KCTD14 CCDC180 AMT MNDA CAPN3

Column: jitc-13-4-s001.pdf-8-ENSG00000174123
Genes (65): CD22 LSMEM1 LMO2 MPEG1 MARCHF1 SELP ANKRD55 LHFPL2 RPL36A-HNRNPH2 IGSF6 BLNK ABCA1 STON2 CABP4 MMRN1 PLB1 HAAO PDE5A FCRL5 PLA2G4B ZNF208 MILR1 CORO7-PAM16 FCRL2 C2orf15 SNCA UTP14C SIGLEC6 TRIM39-RPP21 MME KLRF1 CEBPE TNFRSF10D SECTM1 COL4A3 ALS2CL CD300A PTGDR HSBP1L1 CFAP298-TCP10L TIMP2 FCGR2B LIPN SCIMP PTPN13 IFNAR2-IL10RB FCRLA JDP2 CD180 ARHGEF10 C19orf38 CLDN7 P2RX1 EFHC2 SMIM5 TICAM2 GNG7 CR1 SLC7A7 COL9A3 PLXDC1 TCF7L2 EIF4EBP3 CYBB CDRT4

Column: jitc-13-4-s001.pdf-8-TLR10
Genes (63): TIMP2 CD22 SIGLEC6 CD300A CR1 PLB1 TRIM39-RPP21 SECTM1 MME CDRT4 TNFRSF10D EFHC2 LSMEM1 SLC7A7 CYBB CEBPE PTGDR PTPN13 TICAM2 LHFPL2 JDP2 MPEG1 SMIM5 PLXDC1 ARHGEF10 STON2 ALS2CL BLNK LMO2 FCRL2 CD180 EIF4EBP3 CABP4 SNCA RPL36A-HNRNPH2 HSBP1L1 C2orf15 UTP14C MILR1 P2RX1 PDE5A FCGR2B GNG7 SCIMP ANKRD55 C19orf38 COL4A3 SELP FCRLA CLDN7 CORO7-PAM16 KLRF1 ZNF208 LIPN HAAO FCRL5 COL9A3 TCF7L2 ABCA1 MMRN1 IGSF6 MARCHF1 PLA2G4B
